Paper: PMC4803270 (part 2 of 2)
Gene lists read by software from the paper's tables and supplementary files (Rummagene). Names were converted to human gene symbols, whatever the organism studied; row order is not kept.

Column: pone.0151788.s008.xlsx-Table_S3-Unnamed_12; pone.0151788.s006.xlsx-Table_S3-Unnamed_12
Genes (2338): ZNF678, MRPL19, SS18L1, FAABTP, PSD, CAND1, ATP5F1C, SPIN3, PGBD1, CPNE5, LAG3, ANG, GOLGB1, ID2, DCUN1D4, POLL, PLPPR5, GNAT1, VMO1, ZYG11B, HAGHL, AGBL1, ZSWIM2, LHFPL5, UBE2E1, SYTL2, LPAR4, ITIH4, B4GALT2, LARP7, ATP2B1, LAMC2, CCDC134, SGTA, PSMG1, SOAT2, KBTBD4, THEMIS2, EIF2A, GNG4, RTTN, ZNF397, SASH1, FCN2, AGFG2, SMARCD2, CHEK1, HCN3, EMP2, ACAT1, COL25A1, PHIP, CAPN9, CSMD3, TIAM1, REG3G, LCA5L, BAGE, RBMS3, UBXN11, ZNF157, OBI1, PTBP2, TREM2, ARAP2, PCGF6, GSC2, CYP3A4, APOC3, RPA3, RFC4, BOD1L1, SRSF10, TTC7A, OR12D2, TM4SF5, CHRAC1, MLN, GTF2A1L, PSMD12, WNT10A, CLIP1, SLC1A7, C16orf46, EDEM3, TOP1, KLK11, PAX3, OR5K4, CNPY3, C1D, AP5M1, OR2B3, CD47, HRNR, LRRTM4, LEP, SLC15A3, OR4D11, DYRK1B, VCF2, STK16, RPE, TLCD3A, ASB18, SRSF1, DHRS9, HOGA1, STXBP6, GLIS2, UBQLN1, NUDT21, VRK3, CEBPZ, NPY2R, CKM, CYP11B2, SLC37A1, ARHGAP32, RPL15, ST6GALNAC2, LRPPRC, CXorf58, SLC26A8, GHSR, HIPK1, METTL2A, PARP2, BCOR, HLA-DRB1, FZD2, PSORS1C1, SLC5A4, OR6C76, VGLL4, GNL1, UBE2Q2, ANKRD12, MTHFD1, IFT56, FAM174A, SSMEM1, JAZF1, RESF1, COPA, KLRB1, TMEM126A, ZCCHC8, PODXL, DTNB, KCNC4, DESI2, NDUFA8, KCNA5, SIGLEC9, ZNF599, SETD4, DNER, IL20RA, BPTF, BANF1, ANTXR1, CDKN2AIP, PHETA2, THUMPD2, DTL, GIN1, EFCAB6, PGLYRP4, THOC7, KRTAP10-1, RNF133, PCGF2, GPLD1, FHL2, COMTD1, BTG3, ALAD, AGK, ORC3, FAM76B, CD164L2, CCL7, CASP8AP2, PUM2, NUDT3, FOLR1, CAMK2D, EXOC1, CEACAM4, DDI2, VWCE, LTBR, CER1, UROC1, C1RL, PFKM, GEN1, GJB4, SOFU1, TNIP2, REV1, DOCK6, LONRF1, C19orf12, RPS6KA3, CYYR1, NUP155, NFKB2, UGT3A1, PIK3CB, ANAPC4, COXFA4, OSBPL8, TWSG1, BET1, ZNF7, PPFIBP2, ELOC, CERS3, TP53I11, ADAM29, FAM124B, SLC47A2, GTSE1, ERCC6L, HSF4, TTC27, GLI4, VAPB, SDC1, SPHK1, FRYL, PRR7, CWF19L1, ARL13A, PHB2, NAPEPLD, BCKDHB, GRK1, KDM5C, OR6C6, MUSK, ARID3A, ZGRF1, GBP4, HSPB6, PAQR4, CHCHD7, HYAL4, TRDN, PLS1, PRSS21, DDX17, TMEM168, CXCL16, ZDHHC1, IBSP, PIN1, DCTPP1, NMD3, PPP6R3, GAL3ST1, SAXO6, SLC7A3, SCGB1D1, SLC6A13, OR52J3, TNK1, EDA, MUC2, RNF26, TRMT6, WWP1, TSPAN16, FBXO32, H2AC13, POMT2, FGF5, MTF1, C1QC, ATP6AP1, KRT38, SCN11A, SHISA4, TMEM165, TCF7, TESK2, NFE2L3, C1QTNF7, PTGIR, STK24, TRIM68, RNF148, SHROOM1, OR13C3, VCPKMT, KCNJ2, NT5C3B, KRTAP17-1, EXOSC9, PRDM13, SKIC8, ADGRF1, ARHGEF10L, PRKDC, CYP4Z1, CDR2L, MTPN, STX17, ATP1A1, CAMKK1, RSAD1, PPP1R2, KLHL23, TUBA3D, GSPT2, PLEKHA1, RPL10A, CABP2, SLC22A6, ERG28, ARID4B, RRP15, ZNF318, CD180, FOXK2, INPP5F, VGLL2, C18orf21, PHACTR4, POU6F1, SRRT, KPTN, CC2D1A, SLC25A20, C2orf42, ACBD3, DNAJC24, BAIAP2L2, NRG1, JMJD6, RBM15, FZD9, PPHLN1, SEC61A2, PEX1, UPK1A, C1orf216, PHTF2, ZNF215, B3GNT2, RGS7, CMTM4, GFOD2, HK3, THAP5, TM6SF2, C17orf58, USP16, BICRA, CTPS2, SCLY, IBTK, RETREG1, PLXNC1, TAB1, CHD8, MSH2, ZFP62, KRTAP5-4, SLC2A5, ECH1, ARHGAP28, ZDHHC16, ZMAT1, METTL25, SNRPN, KLHL13, LDB1, KRTCAP3, CAPN11, CRTC3, CBX8, HTR7, CACNG7, SPIN4, STMN1, LRIF1, ICOS, GOLPH3L, HINT1, FCRL1, ITPKA, AK2, SPSB2, SRSF7, HIGD1A, SLC9A2, ABCC2, ADRA2B, NAT8, KPNA4, HAPLN4, FUT4, STMN2, TMEM134, ADAMTSL4, UBAP2, SLC39A1, PRDM1, MRE11, C3AR1, WNT5B, MEX3B, IFT25, EXOC5, ETFRF1, L2HGDH, PGLYRP2, PCSK7, CNPPD1, KRT80, UBA3, PRICKLE3, ZNF484, SLC25A13, RTN4R, OAS2, SAAL1, SRMS, KCNH7, NEK7, POLR3GL, FOXE1, DCBLD1, THAP3, HS3ST3B1, CD109, EBNA1BP2, GRAMD1A, REEP5, CARD11, CD59, TULP1, SEMA6B, CDC7, OR4S1, GJA5, ZNF135, RB1CC1, NENF, FMNL3, PQBP1, TRMT11, TMED8, ZMYM2, ZNF683, ACTA2, EHD1, BSPRY, AGXT2, SUCLG2, MAP2K3, ATP2A3, CYB5B, SKIC3, CASP14, COPZ1, GABARAPL1, H1-3, PPCS, DGKE, NAAA, EDDM3A, CDC42EP1, PEX10, CRYBB3, CACUL1, KIAA0513, TEX35, RUFY2, GOLPH3, ZNF432, COL16A1, CLK1, ZFTRAF1, TMED6, SERPINB11, APC2, INO80B, CEP70, HMGXB4, PRR5, B3GAT3, RPL28, NMBR, CTDSP1, GHITM, NOG, FMN2, MERTK, NPLOC4, POC1A, ENPP5, NRXN2, OPN1MW, GPX5, LGALS3BP, IPO8, SLC26A7, FIBCD1, MYBPC1, ZNF213, DPPA4, TAF1A, DOCK5, RAB18, ADAM19, FDCSP, LRRC40, OR8H1, NCAPG, PDXDC1, STAM2, ACP6, PGM2, SERPINB8, P2RY2, GP6, MAPK11, SSTR1, PAAF1, PKIA, RAG1, FBXO44, AGPAT2, BAP1, FCGR3A, KLRC3, NDUFS4, DNAH2, RBIS, TRIM55, CACFD1, NHS, NCBP3, IGF1, MAPT, ZNF180, ZNF383, SURF2, CAST, EBPL, ACSF3, ST13, RNPC3, TTYH1, ZNF480, SUN2, SV2A, FUBP1, RABGGTB, MAPK1IP1L, MFN1, CCSER2, ZFP69B, MRPL13, DHX9, LIN28B, THYN1, NPR2, FKBP3, PIGV, OR5AC2, TUBB2A, ING3, TREH, SH3GLB1, ANKRD49, RPS6KA6, KDM6A, ITPRIP, FAIM2, TIPRL, C19orf44, PPIP5K2, CDK6, TP53I3, KRTAP5-3, DEPTOR, STEAP3, MAP3K10, MAN1B1, MED30, CTDSP2, TNFSF18, AACS, ARHGEF9, ING5, SNX18, BCL2L1, MRPL1, MRPL15, ERP44, OR1A2, SOCS1, KCNV1, CDRT15, TXNDC9, WDR11, APBB2, KRTAP22-1, DUOXA1, TMEM42, HKDC1, BBX, PRRG2, APLNR, P2RX3, IFT54, PTGES, DCTN6, ESM1, PRKCH, LRRC18, PLCD1, OR51B4, RIMS1, DCAF5, YTHDF3, KRT6A, DENR, USHBP1, PPWD1, FBXW8, C2CD5, RASGRP1, FDFT1, DLK2, GALNT4, ICE2, TRA2A, SELENBP1, ETFDH, ASPSCR1, HCRTR1, ZNF202, COG5, GPR18, STEAP2, KLF10, FERRY3, NAIP, PLD1, FNDC3A, PAMR1, MBP, KHDRBS1, PRSS16, ABCD4, LSG1, SCN7A, TMEM14A, MYNN, CPNE1, TMEM151A, PTGER3, NTN1, XRN2, SLCO1C1, CFTR, CDK17, LUC7L3, CD8B, TAT, TDG, AP4B1, SLC9A9, RHNO1, WASHC5, ABO, MCRIP2, TACSTD2, TLN2, E2F1, MOGS, ZSCAN2, ANKMY2, OPRM1, CTR9, PSME3, PACS2, DUOXA2, SMARCE1, DPY19L1, TMEM207, PSEN1, ZMYM4, C17orf78, IMMP1L, TMEM98, KIR3DS1, PDE6A, USP19, CDSN, NET1, USP4, DONSON, MATK, MRPL20, MOAP1, CCKAR, SMPD3, RMND5B, SUZ12, GRK6, DQX1, DLK1, CNTNAP3, SERTAD1, NEDD1, NETO1, PDLIM7, OR52B2, ITSN1, ODAPH, TUT4, TNFRSF10D, ZNHIT6, MCEE, PPP2R5B, SLC25A4, CALD1, IKZF5, PTPRH, NLRP10, EXOSC5, DRC8, EPB41L2, MLLT10, FOXS1, SCYL3, PPP2R3C, ZUP1, SNAP47, CHSY1, ADIPOR2, SLC6A12, PUS7, CACNG6, PSMD7, PSPC1, CDKN1B, HTRA2, CNPY2, KTN1, PUM1, EXOSC10, ESD, FOSB, ZNF638, FKBP14, SEMA4C, TCTA, GPSM3, USP37, TRIM24, OR10P1, CNKSR2, GGTLC1, MAP3K13, POLR2B, GEM, NDUFAF2, CDC5L, KLRC1, ATP9A, FSCN1, CRLF2, CEMIP2, MUC7, MTDH, PLGRKT, TYK2, ICAM3, RBM14, NSMAF, OR6C2, TWNK, TEX10, ZCCHC17, CDY1, PPIL2, SLC16A10, KLHL5, NDUFB2, PABPN1, AP3S1, HSD17B8, SFTA2, SEC11C, NPVF, AKNAD1, SLC6A20, HDDC2, MRPL32, UBLCP1, OTOS, PRSS23, CALM3, ZNF513, SP110, ST8SIA1, RABGAP1L, GRID2, TBC1D13, TSEN15, APOBR, ACTR2, TAOK1, AUTS2, MRPS22, IL26, OR52L1, TRUB2, WSB2, INA, KRT40, RMI2, PCF11, NOX1, ZNF32, SLC25A22, RTF1, FOLR2, GATA6, ZNF20, MDM2, MAPRE3, ASCL3, TEAD1, SAMD8, HNRNPH3, SPIC, RMDN3, TOX2, TRPM5, ANO7, ALPI, UBE2A, NLRC4, VEZT, LIX1L, NXNL1, NKX3-1, ATG9A, DPY30, PRKCSH, IL36R, LRRC32, BMI1, RAD9B, RXYLT1, HAUS1, ABCC1, RFC1, BRD1, SYT2, MTPAP, PHLDB2, NEK3, TGFBRAP1, E2F6, ADCY4, MPLKIP, UBE2G2, PIK3R2, TMPRSS3, AQP11, NPRL2, PLLP, IRAK1, RNASEL, TGFBR1, FAM133A, HOXD9, GNAI2, PCOLCE, CDS1, DAO, MLLT11, IFNG, PALM, KLHL1, SMG5, DEFB118, CDYL, RAB25, TRPV1, ALG12, DIPK2A, POGZ, GAPDHS, ZNF613, OAZ2, OSGEP, PNISR, VSTM4, ARGLU1, PPIG, BNIP1, NKX3-2, PRSS12, ARMH4, DNAJB2, HAP1, DEFB132, PRICKLE1, NUP35, IVNS1ABP, THAP9, MACO1, CHRNA2, C17orf75, MRPL46, SERINC1, MRM2, NKPD1, IL17A, ZNF30, RAP2B, MEP1A, NDUFC1, NRBP2, RPS6KA5, RASGEF1A, SDC3, LBX2, MANBA, GPR171, SAT1, MYCBP2, LINGO4, ORC5, NFU1, ITGB1BP1, ZNRF1, RNF126, PDE6B, MLH3, ZC3H7A, LY75, PAXIP1, TCF19, SLC9A4, SLC25A26, YTHDC2, SLC35E4, CFL2, KLHL7, PKM, FCHSD2, UBL3, ARK2N, CARD18, PIK3C3, STXBP2, IFT80, HSPB3, KRT3, PRKAR2B, GABRR1, BTAF1, IGFL1, PLP1, UBE2G1, PLPP6, CFAP100, CCT8, RANGRF, SPTY2D1, CRYGD, NDUFA5, DHX37, GALNT11, DOP1B, RNF6, SPATA46, OR2H1, MRAP, TXN, SMPD2, JKAMP, MAPK15, IFRD1, ERLEC1, PTPN2, FBLN1, ITFG2, MAGEA9, RAP1B, TAB3, MGAT3, ACTA1, DLL4, TRA2B, CEP152, FAM120AOS, YEATS2, DNAJB6, ZIC4, MTERF3, ITGA11, PKNOX1, RBL2, PSIP1, OXT, NTHL1, ZDHHC5, TUBB4B, PTPN21, S1PR3, GNA13, RECK, MBTPS1, RAD51C, OR2T11, ZNF337, FGF22, TRIB2, IFNLR1, EDC4, POU2F3, TSLIG1, ZAR1, CAMSAP1, RGMA, DNAJC12, SLC23A2, CCNT2, IL38, CD72, RFT1, FUZ, DMRTB1, ADAMTS20, PRH2, CSNK1G1, AQP2, HOXB5, FFAR3, USP33, ZP4, UST, TGFB1I1, POFUT2, SNRPE, SLC7A6, BBS12, SET, RASA1, RIC3, CASD1, PPP1R12A, TMEM121B, IKZF1, SLC12A3, TTI1, H2AZ1, BRWD1, RAD17, SEC14L3, ERICH1, NMRK1, UBQLN4, SLC25A32, FEZF2, IKBKB, COX6C, RNASE11, ALDH3B1, HERC4, LHFPL3, TMEM53, FAM50A, DMRTA1, ITGA6, IKBIP, ZNF189, SMIM8, L3MBTL3, USP25, NLRP8, CR1, NCALD, CLTCL1, CIAO2A, TPSAB1, CRKL, B4GALT6, GOPC, TSR1, ZNF136, RPL37, SC5D, IGSF9, C2CD2, NRM, QNG1, SDR39U1, ITGB3BP, MAB21L2, HDC, GTF2A2, ABCC3, LSM11, ACTC1, ARID5B, LCE3B, TRMT10B, RUNX1T1, HOXD11, SUOX, OR8D1, CRLF3, ADAMTSL1, SLC4A10, PARD6A, LSM6, ZNF14, VEGFA, IGDCC4, PSMC6, PNLIPRP3, CBFB, ZNF718, PPIL3, HDAC5, ZNF254, ZFP42, LSM14A, OTUD6B, AFTPH, POLH, PCDH11X, TRIOBP, METTL18, BFSP2, CCDC174, MAN2A2, EHBP1, ZNF428, CHRM2, PCMT1, NELFA, AFG2B, GDPD3, TEX13A, TCF7L1, TMEM191C, SRP19, DPH2, TFB1M, CHDH, PARP3, CHRNB2, PMS1, SRSF3, GABPB2, MAN1A1, CDR2, ZNF106, AGPS, PROK1, SP3, CCR3, XPO1, RPF1, LYRM7, COX8C, SP7, P2RY4, H1-7, ATP5MK, MORN1, PSKH2, DDX31, SMG9, CENPK, THTPA, SBDS, NUCLEOLIN, TCF12, TRMT10C, MXRA8, MCPH1, ZNF563, KANSL2, ITPA, PSMG2, PSORS1C2, N4BP2, IRF5, NCOA2, ZNF25, VRK1, TAS2R14, B3GNT8, POU2AF2, TGM2, BPHL, C21orf58, DNAJB12, BRIP1, PBLD, NECAP1, OR4D5, EXOC2, ARHGAP12, DUSP7, GPR173, SPINK7, KRTAP9-4, BMP1, SUGT1, BPIFA3, TPRG1L, DYNLT3, ACTR1A, KIAA0930, JMJD1C, HPRT1, MSH6, TDP2, RLIG1, ADH6, OSBPL11, TMEM255B, ARMC6, ZNF350, LARP4, ACR, CSTF3, PRND, SPATC1, SERPINB7, ICA1L, AKT2, SLC2A8, GSTM3, HECA, CCDC60, ASZ1, FBXO10, VWA5A, UBAC2, PRELP, GTF2E1, ARSB, FYCO1, DPP8, ACTL6B, SMARCA2, OR4K14, TEDC1, PPP1R16B, DLX2, HROB, TMED3, ZNF35, ZNF644, SH3BP2, CSPP1, SP8, FKBP10, UBE2V2, RYR1, MISP, RNF19A, CCDC69, NUDCD2, POLR2C, MOGAT3, GID4, KRTAP19-3, ZNF574, VAMP1, ADAMTS3, MT1B, SIGLEC1, ANKRD54, SMARCD1, GPHB5, GALP, SCNN1G, BCL2L11, ZFC3H1, TFPI2, RALGPS2, CCAR1, SUCNR1, OPRL1, AGFG1, MYO1C, TES, AP3D1, MFAP2, SMC4, OPTC, DOC2A, DNHD1, COA4, OTUB2, TLK1, RSBN1, EFNB2, EIF3B, PSTK, GOLGA7, NPAT, PML, CRYZL1, WNK3, VPS13B, GREB1, AGTR2, FAXDC2, ERAL1, SLC7A13, CDH23, GPATCH4, FAAH, SPATS2, PIAS3, CHRNE, DCLK2, WDR31, OR6F1, ZNF121, VPS36, ARHGEF7, EFNA2, TNIP1, PPFIA4, FKBP1A, XYLT1, TBX22, FAM3B, AQP7, PODXL2, TNKS, PRM2, CD163, ZFR, LECT2, COMMD4, COX18, POLR1B, KCNQ2, GARRE1, ADCY9, PTGR3, DHX29, RASAL2, RCOR3, TCP1, PPP1R1B, PTGDR, ACSS1, REV3L, PIGP, TRAF3IP2, DUSP12, OXSM, SRI, NLRP5, ZC3H14, RCAN1, TIMCC, TMEM176B, CORO1C, SAP130, KLHL10, DYRK2, CYP8B1, CREBZF, WWOX, ATP5MC3, GAS2L3, KCNG1, GPN3, ZNF69, KLRF1, KLHL9, MT1E, CDC25C, SOX8, TMEM176A, ASIC5, CD177, METAP1, PIGW, SLTM, TUBE1, SMU1, RAI1, AP3M1, CHST10, SLC13A4, RANBP6, KCNK2, OTOP2, NOLC1, MVB12B, LCE5A, RECQL5, SHQ1, TPGS2, RNF214, OGFR, SPIN2A, NBL1, S1PR4, FASTKD4, CENPE, ELL2, GTF2F2, PREX2, CAPN10, CHIT1, PLA2G5, EPCIP, PDPR, HPF1, FSTL4, TRMT13, MAMDC2, PXT1, ZG16, UGT3A2, GBX2, HIKESHI, MCM2, DCP1B, PSG11, ZCCHC24, CCDC124, RCOR1, MDM4, PRAMEF5, CNTN1, ELP1, THPO, HIP1, CTDSPL2, WFDC2, CATSPERD, LDHAL6A, DHX15, SMC1B, LDLRAD3, VPS4B, AHCY, ODF2, MKRN3, CNTRL, CGB2, DBF4B, CDKN2B, TMEM43, LTB4R2, TTC21B, PLXDC1, OR52N1, IL22RA2, TNFRSF10B, CASQ2, SNX21, PARD3B, FCAR, WDR33, PMPCB, TRPV3, SH3GL1, RAB11FIP1, RTN4RL2, CRLF1, FAM9C, SPRR2A, CEP290, LYG1, LBR, OR6K6, OR5D14, NUP58, GDF3, LSR, CEP97, TECTB, EEF1E1, SUPT20H, EMC1, TCEAL8, H2BC26, C1QBP, OR5F1, TSC1, ARID1A, C1orf56, CHRM1, NSMCE4A, RP9, ANXA1, CCDC9B, CBX6, CD22, RAD21, RINT1, FHIP2A, SLC2A1, SIK1, ZRANB2, NOL11, AMPD3, ZBTB45, CEP164, PCNA, MYH7, LAMTOR3, STK3, MGAT4B, MMP20, DNAJC1, PIK3R4, JHY, PITHD1, CEP57, REXO4, PCMTD2, MRPL52, OPN5, FAS, YWHAQ, DDX46, SELENON, PRP4K, PCDHA6, SNAPIN, FBXO17, MARVELD3, PCDHB12, GALNT9, RNF186, RBM25, AGAP6, USP39, LCE3C, KLF12, IL7, RAB33B, FILIP1, OR5B12, GPATCH2L, TASP1, NAE1, L1TD1, MRGPRX3, RPP21, CADM2, UBASH3A, HEMK1, ABCD1, RAB13, KRTAP11-1, DCAF12L1, MORF4L1, ADAM20, ENPP1, BTBD1, FADS2, CRBN, MTHFR, PDX1, NUDCD3, WAPL, MTFR2, MESP1, COL11A2, S100A7A, TMEM143, ZNF708, FFAR1, ASGR2, BCL7B, CLCN2, CNTNAP5, TAMM41, EGFLAM, ZDHHC21, TENT2, ADAM28, AGO3, BDP1, PLRG1, SECISBP2, FSTL1, GZMM, CHUK, DNM2, F2RL3, MMP26, TBPL2, DCP2, TRAPPC10, EXTL3, RC3H2, NRN1, CAPNS1, PBXIP1, CCNL1, IK, SUGP2, ZNF711, LTBP3, IGBP1, AUNIP, SFR1, CGGBP1, STIP1, HERC3, STAT5A, NFATC2, TGFBR2, PRMT2IP, GPR88, OR56B4, EIF3G, PDE12, CHAC1, RTKN, ALKBH8, SLC43A1, ALOX5, OGG1, FBXW7, TSSK6, DNAJC5B, ANKMY1, FCRL4, CST2, GRAP2, MATN3, LRRC3, CSAD, CREB3L1, ASXL2, ST3GAL6, MINAR1, ATP2B4, ADSL, NECTIN1, KIF3C, SLC12A7, ZNF566, ARID4A, KCNMB4, TTC3, MCM3, MLLT1, STXBP3, GCNT3, LNX2, ATRX, WNT4, ABCG8, ACTR6, SPMIP5, PREB, XIAP, RBPJ, ASIC3, RFC5, SCOC, SYPL1, CNOT4, KCNJ12, UBE2D2, RBBP9, CRCP, DPY19L2, ASTN2, MDGA2, CHCHD10, ODC1, PAQR6, SPO11, CIT, SCGB2A1, KRTAP12-3, FGF11, TRIM34, SATB1, OR4C6, TNNI3, ZFAND5, COPS3, SSPN, CAPRIN2, RARB, SNX24, SOX17, ASCL4, GAMT, SLC9C2, NME5, LRRC37B, RLN1, DLGAP1, CD300LB, CDH19, FNDC8, SLC2A10, PREPL, LYRM4, REEP6, ADAM12, OTOP1, SRSF5, RBBP8, A2ML1, SSBP3, S1PR2, PABIR2, SUB1, RPS13, RIMKLA, EVC2, HTR3E, NR4A1, TIMM9, PCDHB13, PTGER2, HPSE, CCDC107, EGR4, TAS2R42, TYR, KLHL21, TLX3, ADGRG5, FGF19, CA8, MDK, KLHDC2, ADRA2A, SPN, MATR3, SLC35D2, OR5K3, CITED4, HLA-DQA1, OR1L8, LARP1, ID3, DCUN1D5, IL5RA, WDR3, THRA, HOXC4, PMAIP1, SIAH1, UBE2R2, SCN10A, SPACA4, TRPC1, MYCL, CLCNKB, SLC25A24, NES, CZIB, LPAR6, FOXP4, RICTOR, MAGEH1, RUNDC3A, TAF5L, IPO9, SAXO4, MAP2K7, GNPDA1, TBCEL, KIDINS220, USP13, CCN6, TRAT1, FOXO1, CCDC33, NIN, HPDL, SRR, PDS5A, LMO1, PAPPA, IER5, TECR, RNF139, FSHB, MRPL35, SNX12, PKD1, RERG, ULK2, ABRAXAS1, RIMS4, INTS2, ANO5, SLC2A4, KDM1A, PTPN4, CYTH2, TP53, RBM34, AMHR2, FCER2, ZNF766, IGFLR1, SMARCD3, EMILIN2, ERLIN2, IFNA2, PDZK1, ZCCHC7, H2BC5, CCDC54, CIZ1, FPGS, ZNHIT3, RTP4, ANKRD53, STK25, EIF3E, CDIP1, CATSPER1, RPAIN, DEAF1, SPDEF, GSTA4, CCBE1, PCSK6, UBE2V1, COMMD6, VPS45, CD8A, LRRN2, ANKRD28, ARHGEF3, ZNF184, FUT1, DAP, RWDD3, PYGM, CKB, IL36B, MPHOSPH9, NDST3, TM6SF1, NUP88, DNAI1, GABRA2, AKAP10, RBM33, MID2, SLC37A2, SLC2A3, EMC6, LBH, DBX2, CDRT4, PPP1R14D, CYP20A1, PFKFB4, HSF2, PAPSS2, ATG16L1, WTAP, ILF3, MTMR1, SCAF11, PUS10, NUDT10, TMEM256, GLIPR1L2, LYST, SACM1L, EME2, PHF20L1, SUPT4H1, LRP8, WARS1, TRPM6, PLEKHF2, SLC7A4, NALF2, AMOTL2, RWDD1, UCHL3, LDLRAP1, VIRMA, KANK2, XAB2, POU3F3, CA13, ART1, SLC35B2, IRS4, PPP2R5C, CST9L, SMAD7, FAM47A, FLT4, AP1M2, NUDT12, TNPO3, FCAMR, MAPK6, ZNF70, DNAJB14, COPS5, CLDN16, SLC25A44, BRD4, MAX, SHOX2, NCR1, MON1B, ITIH5, ESF1, CPO, MOB3C, PIGF, HS1BP3, SOX21, VPS13D, SRRM1, SCUBE3, RPSA, ABCF3, LRTM1, EID1, SLC28A1, VCX2, SLC35B3, SLURP1, PNRC2, DENND2B, GPR3, CDKAL1, RHOBTB2, USP1, GFRA4, COPS4, SMARCAD1, TRIP4, CDH5, PTTG1, SLFN12, MSMO1, ZIC3, DENND1B, EDEM1, MYL1, RNASEK, PPP6R2, C1QTNF2, BSG, LIMA1, GLYAT, UPK2, MGAT2, CENPU, SACK1A, ARRDC2, ARL6IP5, APC, CERCAM, GMPS, HMGB3, EEF1AKMT1, NOP16, SUPT5H, HIPK4, PHF6, SH3RF2, SCG3, CXorf38, DOK1, KRTDAP, DEK, SEC23IP, OTUD4, NAALAD2, CSF1R, ZNF354A, HSPA1A, SLC24A2, CTNNA3, MAGEA10, LHFPL4, LANCL1, INS, ALDH2, NUP107, SMN1, TRMT9B, ZNF100, SYNJ2BP, TAS2R43, LMX1A, E2F2, NOL9, SORL1, KCNH3, TRAF3IP3, COL3A1, ZNF77, ENPP6, ABHD13, P3H1, SASH3, PSMD4, PEBP4, MRPL33, FUBP3, GGT1, BCAP29, ZNF451, TENM1, ELF1, FGF21, MGLL, C1QTNF1, PIGA, SNRPG, OR4A5, CREBBP, ARHGAP22, LSAMP, IFT88, SPTAN1, GMFB, MGME1, RBM26, PARP4, MRPL57, CLDN6, UBE2D1, CPT1B, AP1S2, ABCB6, FSD1L, TBCE, LCLAT1, TFAP2C, SCN2A, CNIH1, C10orf88, TSPAN3, TAF15, SOX10, ZNF576, IFT52, MRPS28, STX5, DAB2, PRAMEF2, NEK2, METTL22, PRPS1L1, ZNF561, UNC119, HNRNPLL, TM9SF2, MAML3, OTUB1, ADPRM, MVB12A, WDR47, MEIOB, MEIS3, EXOC6, SMARCB1, CACNA2D1, HACL2, LSM2, PELI2, CDK13, STARD13, FBXL3, TMEM52B, CYB561D1, PPP3CA, TM9SF3, OSBPL2, POLR1D, CCK, PTGR2, RBM45, UNC50, EEIG1, RBM17, NT5C, NRP1, TMEM268, TLL1, H4C16, MED23, IL2RB, CLDN11, TPPP2, ZNF85, HAUS6, ARMC2, ALKBH4, CFAP47, NDUFA10, KLK12, CTRL, TTC32, TPO, SPTBN1, MARVELD2, SLC8A1, SOX12, PCDH7, POM121, MATN1, EBF1, RCN2, SENP7, BEND6, RNF123, PELO, MED7, CHRNA10, SCN2B, HDHD2, RAPH1, SHKBP1, PCDHGC3, ELP4, C15orf40, MNS1, EMC4, SAP18, IL17B, SPOCD1, GPCPD1, KLK6, SHB, GHDC, SNRNP48, GNG8, AMZ2, GTF2B, DAP3, FGFR1OP2, GDNF, EXOSC8, RFTN1, POLR2G, RUNX2, CELA2B, ENOPH1, AIM2, SLC4A7, FGF3, NAA35, NEBL, ECM1, CPLANE2, ST8SIA4, CRX, CYTIP, ZNF292, RAB37, CLVS2, ASAP3, GNA11, USP9X, CDC50A, PIK3C2B, UBR7, PRSS33, GSKIP, CHRM4, TUB, SLC39A5, CCNQ, NNT, PHF14, PICK1, HSPA4, C19orf25, ARC, CIRBP, FAHD2A, RNF135, GATM, NDUFAB1, DMPK, ZC2HC1C, ADAMTS15, RET, PDK2, TBX19, TIFA, TMEM45B, AGR2, KRTAP5-6, ZRANB1, UFL1, PITPNA, ASPH, WASL, C9orf152, TDRD1, AMN, CIDEA, SON, UACA, MRPL58, C8B, AHNAK, TTN, TPR, CLEC4M, TMEM86B, JAKMIP1, TSNAXIP1, RXRG, APLN, IL18, NEU2, PPARD, INSIG1, POT1, ADRA1A, PGBDF, KCNMB2, CLDND1, ZNF155, RPRD1B, FSHR, DIDO1, ACAA2, RBM11, COL10A1, FNTA, STK39, AKAP7, ABCA2, FMO4, MAFK, WNT16, ARPP19, MORC3, GPKOW, CD209, UBALD1, WDR5, OCLN, CORO2A, MRPS11, LCT, SEC23A, CDK5RAP1, KRABD3, SYNGR1, KMT2C, ZFHX4, GTF3C5, C22orf23, HTR2C, MRPL11, WNT3, COL22A1, TMCO2, CCR2, CBX5, FURIN, OR5H6, EIF2AK1, WDR20, CYGB, RANBP3L, BCL11B, RALGAPA1, ZEB1, TMEM132A, ETV7, CCDC82, SCN3B, NKX6-2, AKIRIN1, PRKACB, CAPN7, ST7L, KLHL20, ZC3HAV1L, PHAF1, S1PR5, OR52W1, LANCL3, MRPL53, ELAVL2, CALML3, HMGCL, OTUD7B, PRY, MRPL39, YBEY, RSPH14, BCAT2, SH3BGRL2, PALB2, WFDC9, PNKD, KDM2A, ADARB2, FAIM, PLA2G6, TMEM14B, KIF17, SRC, SUSD2, TBC1D10B, TMEM70

Column: pone.0151788.s008.xlsx-Table_S3-Unnamed_14; pone.0151788.s006.xlsx-Table_S3-Unnamed_14
Genes (521): OR1G1, TTPA, FHIT, TNFSF13, IGSF11, SOX15, SSH1, ROM1, SYNPO2, EML1, HPCAL4, LRRC4C, RAD51, SLC27A1, GSTCD, SSPN, MPZL3, PGLYRP3, LPAR3, ARMC3, DPP8, HIRA, KMT2A, IRS1, ID1, DDR2, MED19, AOC3, HTR3A, SEC61A2, GPCPD1, ENOX1, INPP5E, PRKCA, LRRC36, OR5P3, CACNA1G, IFNB1, TMEM171, GRK4, FLRT2, KALRN, TMPRSS12, SST, DYNC1H1, TPRX1, COL5A1, KCNN2, ADH1B, IK, ZNF14, PDZD9, ZNF91, LMO1, TMPRSS11B, TSPOAP1, UCP1, ANO4, PRR14L, HOXD12, PEG3, TEKT3, SLC4A10, TNFRSF10D, DDRGK1, KRTAP19-2, AP3B2, COL11A2, CELA1, ICE2, FKBP1A, FUT3, MRPL57, LAMA2, ANLN, TREH, KCTD4, CCDC106, AGAP6, LLGL1, DNMT1, PON2, KLF7, ASCL4, CFAP58, IL17A, ACSBG2, GCK, CCDC142, RPA3, SLC6A4, SAMD9, FAM50A, CMTM8, USP44, NPPC, CD40, CYP2W1, C4BPB, EFNB3, LARS1, GNAZ, HOXB9, EHD1, CPQ, RND1, BLM, GTF2A1L, EHBP1, XDH, ZNF649, KLHL4, CALR3, FBXL14, ACTN1, TNFRSF17, GPR171, COL17A1, SIGLEC11, RIMS2, SRSF6, SGTA, MTCL2, LIN7B, ITPKC, PCDHA6, ZNF443, CCL2, SORD, OR4M2, IL36B, KCTD1, RNF139, RBM27, TPD52L3, FRMPD1, PRDX2, CSF1R, CNMD, DDIT4, CLDN23, THBS1, GAS2L3, PRMT3, TMEM267, OSBPL9, OR52J3, RNF157, TAS1R1, SCGB1D4, WNT8A, RASGRP2, SLC6A14, BAGE, SLC16A4, SIT1, SLFN12, PPTC7, AP5M1, ZNF395, PLAGL2, LAMA1, ZBTB21, ELAVL3, MSANTD2, ZCCHC14, SSTR3, ZNF691, RAB32, IFI27L1, ZSCAN32, ULBP2, DLEC1, ALG13, CD22, SPECC1, BRINP3, CMTM5, TNFRSF10B, GGA1, EPHB1, ART3, ZFP36, MYCL, TMX4, HMOX1, AIRE, MMP11, GEN1, ZNF791, NPTX1, VLDLR, SC5D, PRKAR2B, DGLUCY, UBFD1, IL6, TUBGCP3, CFAP57, MICA, RPS6KA2, SPCS3, SNTG1, CD302, GPRASP3, CCDC32, CPB2, RAPGEF4, SLC24A3, TLR10, L1CAM, OR10G9, POLR3F, CD180, NEXN, NPTN, CES3, MAFB, HYCC2, ZNF195, TRIM46, PTCHD1, CEBPG, P4HTM, H3C8, CA13, OR5T3, MAP3K7CL, PRTFDC1, MYH14, CAMK1G, TSPAN6, GYG2, FAM20A, ITFG2, TMC4, ZDHHC4, OR2T27, VEGFA, TSACC, ELK4, ZNRF1, CCL11, TMEM255A, LYST, ITGB8, VPREB3, GFRA1, AGAP1, ODAPH, NEXMIF, ANGPTL7, SPATA32, SPATA18, SLC52A3, BET1L, PDE6D, LRRC40, PCDHB11, OR51G2, ST8SIA4, ACTR5, CNGB3, ANO1, TRPM8, SLC4A8, SHOC1, COX11, FRA10AC1, RPL10L, STARD8, DLC1, NR2E3, USF3, NFIB, TTC32, NAT2, CORO2B, TRAPPC10, CAB39L, UBXN7, DMP1, SPRYD4, CCDC24, OR2J2, ATPAF1, HTR7, GBX2, LYPD1, RLIG1, KRT1, KLK9, PODN, PLOD2, TRAPPC3, CNP, GREB1, HAGHL, AKT3, TARDBP, OR52A1, ING3, TTC13, SLC6A18, TRMU, MACROD2, NLRP7, CFTR, MUC4, OBP2A, TMEM263, VAMP1, MUTYH, AMHR2, ARPP21, ETAA1, CFHR1, EFNA4, LRP4, PLXDC2, ZNF233, ACP6, PRDM7, C4orf17, FCRL2, DPY19L4, SH3RF1, VIPAS39, USP17L2, H4C1, DAZL, ALDH1A2, ZNF507, C6orf118, CORO6, CDK18, LANCL3, TMIE, IL17D, CAV1, JADE3, ZNF346, MXD1, OR5K2, LRRN4, HIP1R, C19orf44, MS4A2, NEK8, RPSA, PHF20L1, RAD51C, OCLN, HEYL, HSF4, BAX, DYRK1B, DHX57, PLK3, RNF25, ST6GALNAC6, FICD, RPGR, PLAA, KMT2C, MACROH2A2, KPNA5, PDCL, EIF5B, ZNF576, RIPOR2, OXA1L, OR1D5, HS6ST3, FSD1L, CA2, DPY19L1, PITX1, PLEKHS1, CEP76, FZD1, ANK2, CD96, RBBP8NL, GHDC, COL4A6, SLC26A4, ZNF117, SMOC2, TMEM25, ARG1, PRPF39, SNX25, TPGS2, MAS1L, ABCD4, SLC3A1, TOP2A, PTGER3, ATL1, EBNA1BP2, STARD6, PLCG1, SLC6A17, JAKMIP2, GPBP1L1, OR10A5, KLRC4, RBM4B, LCE1B, GPRC6A, HSPA1A, GTF2IRD2, CEP70, OXGR1, MTMR7, H3C2, NUMA1, FGG, CHRDL2, UBR3, NAA16, BRWD1, FBXO5, ERGIC1, DOCK10, AGMO, NUDT6, PML, APOA5, RWDD2B, ALDH3B2, NPHS2, GLIPR2, GNA15, ZNF431, EP400, JDP2, PTER, RPAIN, CACFD1, GSTA3, FAT4, MS4A7, EPB41L4A, DDO, MAP6, CLCF1, CHMP4C, NEK2, GMNN, SERPINA6, CMTR1, TRMT13, FSIP1, CNTNAP3, ADAD1, ADAM15, CEP43, ANKFY1, AMT, SLA2, TAF1D, DNAJC17, SPON1, LY9, ESCO1, TADA2A, INSL5, SCN8A, DYNC2LI1, TSPAN2, SLC44A5, RLN1, SPANXN1, OR51E1, ARMC2, GMPPB, UMOD, HACL1, ENSA, RICTOR, FAM9A, ARL11, NEBL, MYBPC2, BAG2, UCP3, H3C1, ARMC12, LGALS14, ZNF3, DNAJC14, AQP2, LCN12, BMP6, SYPL2, FXYD3, CNPY2, OR2T29, OR51B6, VSTM4, PRSS48, OR8U3, VEZT, RHOT1, OXSM, ALDH8A1, INSL4, RTP2, ARL1, NPAS4, LAMC3, GOSR2, BAG3, HK3, RCHY1, SCARF1, NSUN6, KRT3, RTKN

Column: pone.0151788.s006.xlsx-Table_S6-TABLE_S6_Genes_associated_with_the_functions_significantly_enriched_by_GoI-Inf_The_values_are_in_log2_fold_change; pone.0151788.s011.xlsx-Table_S6-S6_TABLE_Genes_associated_with_the_functions_significantly_enriched_by_GoI-Inf_The_values_are_in_log2_fold_change
Caption: The IACUC approved PO01-08 protocol listed nine clinical parameters (**S1 Table**)  The lethality endpoints approved under IACUC approved protocol PO01-08: Systems biology studies to identify host indicators /therapeutic targets at early time periods post exposure to Y. pestis (CO92) in African Green Monkeys (Chlorocebus aethiops).Any animal found to present with 3 or more of the clinical signs or to be moribund, cachectic, or unable to obtain food or water will be judged to be at or near the endpoint and humanely euthanized(XLSX)  Click here for additional data file
Genes (75): PCOLCE, ZAP70, RIPK2, H1-4, IFNG, SOCS1, STK24, TLR3, PRICKLE1, IGF1, POT1, SKP1, NLRC4, RAD51C, RPS6KA3, CAND1, PAK1, PDCD5, CD47, PTPRC, IL17A, CRKL, TGFBR1, BFSP2, DCT, UBE2V1, OSGEP, OGG1, NRIP1, SGK2, NSMAF, CHUK, FBXW7, PANK4, LIG1, PSEN1, GZMM, RCHY1, KLF10, CHEK2, SUMO1, ADAMTS12, IFNA6, ALDH1L1, TIAM1, MT1E, BCAS2, PLK3, ATR, TNFRSF6B, RNF133, IL6, TNP2, WAPL, TREX1, PLCG1, SP110, NCR1, PRKDC, COPS5, FMR1, MDM2, OTUB1, ADRB2, UBE2D1, E2F1, LY96, TGM2, NEDD4, TINF2, MAP3K7, ADAMTS13, MAP2K5, ELP2, HLA-DRB1
